Source: Rummagene, which extracts columns of genes from supplementary tables. Genes are given as human symbols even where the study used another organism, and not in the table's order.

Genes (56): ATG5, ILRUN, BRMS1, KDM4E, DPPA4, TP53, AKAP8, DPPA2, USPL1, BTG1, USP38, LEUTX, CLK1, ATG16L1, TUT4, CDKN2AIP, CDR2, DUXA, YAP1, TXNL4B, TEAD4, UHMK1, ATG14, TPRX1, TPRX2, CLK3, DUXB, DUX4, CDV3, TSPYL2, CBX4, CCNL1, ATF3, EP300, CREBBP, ARID5B, C2orf42, ADAT3, UBE2C, BAMBI, ARRDC2, CDKN2D, UTP14A, C1orf52, BRF2, ACBD3, CCNT1, ASB6, TUT7, CD14, ABT1, ANGPTL4, AFMID, UQCC4, ZSCAN4, BRD2
Column: 41597_2025_5024_MOESM1_ESM.xlsx-Table_S3-Table_S2_Summary_of_common_markers_and_gene_signatures_across_early_embryo_development_stages

Genes (55): TFIP11, NKRF, IL11, HOXB7, NCBP2, MAD2L1BP, KLHL17, ODC1, TMEM11, MASP2, NEFM, HNRNPF, KLHL24, HMOX1, MED17, KLF9, KLHL15, NOM1, HOXB2, HMGXB3, IER5, TRIM52, MTF1, NEFL, ISL2, KLHL11, NXF1, TERF2IP, IRF4, LGALS1, JMJD6, H2BC12, TIPIN, KLF4, KLF5, MAP1LC3B, KIF9, HOXD9, LINS1, TOR1AIP2, MYH3, MAP1LC3B2, MBD1, H2BC21, MKRN1, KLF3, TRIB3, MPHOSPH10, HRK, NOP2, NRBF2, NEK7, MFSD2A, KLF10, HSPA5
Column: 41597_2025_5024_MOESM1_ESM.xlsx-Table_S3-Unnamed_2

Genes (53): ZSCAN5B, FGF5, SLC35F2, SOX2, THY1, FAT3, DUXA, SOX15, PRDM14, DPRX, SNIP1, DNMT3B, TFCP2L1, TERF1, DPPA3, KLF17, DNMT3L, KLF4, CD24, SLC25A44, SLC9A1, TFAP2C, SPTY2D1, KLF5, POU5F1, TPRX1, STIL, SPATA2, NANOG, TBX3, PODXL, DUSP6, SNX16, TBCC, ZNF280A, SNRPC, DUSP5, LEF1, SALL4, STC1, SOCS4, SMOX, SNAI1, NODAL, STK17A, DUXB, ZSCAN4, ARGFX, SLC3A2, EPCAM, SYNJ1, SPHK1, DPPA5
Column: 41597_2025_5024_MOESM1_ESM.xlsx-Table_S3-Unnamed_4

Genes (50): CYTL1, ONECUT1, RPL36A, HMX2, MYOCD, TFB2M, POU5F1, SIRT1, H2BC5, BMP4, EOMES, ZNF263, ZNF596, FOS, MMP2, IRX5, ZBTB42, TBX5, PLA2G3, CHD7, PHOX2A, GDPD5, SIX3, POU3F1, SOX2, KDM4E, SLC16A6, WNT5A, COL5A2, COL11A1, KLF5, PTPRZ1, PTN, CDH2, PAX9, H1-2, RFWD3, H4C9, H2AC6, RPRD1B, ZNF728, NKX2-5, SOX11, ZDHHC22, OLIG2, NEFM, KLHL4, TGFB2, DUSP2, H2BC21
Column: 41597_2025_5024_MOESM1_ESM.xlsx-Table_S3-Unnamed_6

Genes (258): ZNF555, CARMIL2, ELF4, HHIP, OSBP2, MT2A, SLC37A2, PARP16, FOXC1, EFNB1, ANXA3, N4BP3, RAP1GAP2, ZNF558, KLHL5, PCDHB3, TRIM58, WNT8A, SMIM43, DUSP7, HS6ST3, RHBDF1, PLEKHA2, CYP2E1, GLS, CDR2, TRIM62, COL27A1, GLB1L2, MT1E, ZNF316, HERC5, KCNH2, MCF2, NDRG2, ZNF596, MMP11, ARL4D, PCDHB5, TDRD7, SLC25A42, FOXL2NB, DGAT2, ELK4, DENND4C, SMIM10L2A, EPB41L4B, LHX1, CLBA1, SLC16A2, ATP11A, MN1, CLSTN2, DOCK3, MAN1C1, ZNF442, SPP1, CTSK, NLRP10, GAREM1, RUBCNL, BRPF1, SNX8, DNMT3L, SGCA, HS1BP3, IFITM1, MED13L, CDH11, PLEC, MT1G, MMP14, BTBD6, GDF9, WRNIP1, MPL, MSS51, TIMP2, FNIP2, ANKRD31, PAX5, ZBTB26, NMNAT2, RPGR, MT1M, FGFRL1, C17orf113, PRR23A, ZNF83, OCA2, ARFGEF2, CDX4, OSBPL6, OPHN1, CHODL, HTR3A, COMP, CFTR, IPCEF1, ACVR1C, C11orf65, BIK, CCDC200, DNAI7, FBLN2, TPH1, ALX1, FGF4, PRMT9, NAP1L5, DMXL2, OTULINL, MEIOSIN, ERMP1, CMKLR1, SAP30L, RNF207, LAMP5, MFAP3L, CSRP1, NATD1, IRAG1, SOX15, MPP1, ABCB4, PATL1, SLC19A3, BLOC1S3, ABCD1, IRAK4, ZNF19, LRCH2, PURA, PLCE1, LRRTM2, PPP1R3E, TEX13B, FSTL5, GOLGA8A, IL15RA, ZNF577, SLC12A4, MXRA8, DOCK9, RASSF5, GLRA3, AGAP2, ACSS1, SLC52A3, COL6A6, DEGS2, OR10A2, CCDC126, WNT3, SLC1A3, LUZP2, TFAP2C, DET1, MTURN, ARHGAP24, RXRB, S1PR5, TAF4B, ADRB2, COL21A1, SFXN3, UBXN11, CA4, XKRX, VWA8, NLRP7, PGR, COL22A1, PUS7L, IQGAP2, XK, FBXO36, ZMAT1, UAP1L1, SATB2, AGT, GCNT1, SCML1, ATOH8, HYCC2, ZNF433, ZNF319, GALNT10, ZNF438, KLHL2, ACOX2, STXBP5, TEX13C, DEPP1, IL6ST, GRHL3, PARP15, CNTFR, MIMS2, ABHD6, CLEC14A, FBXL7, NALF2, MAP3K7CL, TNFRSF19, GMEB2, HEG1, SRC, ZNF436, CCDC80, NEFH, ESAM, CD8B, ZNF829, PRIMA1, DMD, MORC2, CBFA2T2, CEP19, ZNF502, IRS2, PTPRM, NCEH1, PTPRD, BNC1, CMYA5, DPPA3, DNAJC22, CR1L, ACTRT3, ANKRD44, ZNF878, POTEF, SDS, GREM2, NPTXR, C1RL, RPS6KA5, HRK, IKZF2, MTOR, GRHL1, TMEM221, KCNG3, IGIP, WNT10B, GAB3, CDC42BPB, SERTM1, LEFTY2, TUNAR, FAM149B1, GFRA1, ZNF528, RAD9B, ZFP28, ZDHHC7, ZNF563
Column: 41597_2025_5024_MOESM1_ESM.xlsx-Table_S4-Table_S4_Pseudotime_analysis_of_upregulated_and_downregulated_genes_in_ESCs_ffEPSCs_and_early_embryo_development

Genes (251): RNASE9, PCP4L1, PAG1, MAGEB1, KLF4, TCFL5, PXMP4, MCOLN3, LYVE1, ATP11C, GPRIN1, LHX8, TPBG, SNX12, UNC5B, NECTIN2, FBXO8, GPR107, CCR8, DCAF4L1, MEIS1, IGFL4, VPS11, CRTAC1, GDF3, MAGEB2, FAM162B, PPP1R15A, CFAP65, HCK, JUN, DPPA2, MTHFR, HNMT, CD19, CAVIN1, LGALS4, ZNF613, MASP2, DLX3, NAALAD2, ABL1, INPP4B, ZNF175, ABHD12B, TRIM38, AHCYL2, PTH1R, CNR1, SPECC1L, ZNF441, CARS2, TMEM175, SLC8B1, STOML1, JADE2, PLAG1, RHEBL1, GDF7, SCNN1G, PCDH9, NPY, ROR2, FADS3, EFHC2, DDT, NGFR, FOXP2, PVR, CD53, LRRC10B, KLHL29, SLC35F5, PIK3CB, TMIE, TCIRG1, MSX2, NPNT, FAM227A, NAA30, ID1, HAS2, ZNF578, SCNN1B, KCNG1, KLF9, SLC7A14, GUCY1A2, PLAAT5, ZNF556, PPP1R16B, ZHX3, CALB1, GSTA3, VEGFC, ADAMTS16, RSPH4A, MC5R, SPX, TRPC6, PEX11A, ANKRA2, ISL1, PPTC7, RHBDL1, MEI4, ALPG, FAAH2, CDH15, PPM1B, DRD3, ZNF264, SPSB2, LDHD, TTC7A, LRFN5, SPATA7, APLNR, ARHGAP10, KIF17, LEF1, FGF10, CTSZ, MECOM, SUSD2, DTX4, LAMA2, DSCAM, CENPA, MEGF9, IPMK, DDX43, LRP4, DEPTOR, INKA2, LGALS1, RBM38, OLFML3, ATRNL1, IRF9, MEIS2, RASD1, ABCA12, ANKRD33B, EML6, F2RL1, ZNF354A, DACT3, SMAD7, NAGA, RGL1, SCUBE1, ZDHHC23, HCAR2, CCDC22, PMEPA1, C10orf90, CEACAM1, KREMEN1, ARMH1, PMP22, CLUH, DAB2IP, RGS5, C7orf57, MAN1A1, PSMD5, CDH26, ATP6V0A4, FZD8, CCDC69, FZD10, SLC7A3, ABCG4, PCSK1, ZNF383, DOC2B, CTSF, DPP7, SEC24A, SLC35F6, CCND1, DCAF4, C5orf63, MAMLD1, HENMT1, MGAT4A, PHKA1, PCDH17, HPGD, IL23A, PIGX, ZNF367, FAM124B, STOM, USH1G, SLITRK2, CEBPZOS, DNAJA4, CAPN13, ANKDD1B, DMBX1, RAB15, LCP1, TF, FLACC1, ANXA6, NTNG1, LMTK2, RIPK4, SNX18, RLN2, TSPAN17, DOC2A, GAS1, CADM1, F3, TRNP1, NEURL1, MAPK12, LNPEP, CIMAP3, CSGALNACT2, MOG, NODAL, LRRC61, CELSR2, NABP1, FOXO3, SOSTDC1, NFIA, PLK2, SEMA6D, MRGBP, CFD, LIPH, SLC30A2, TBX3, BMP6, BOD1L1, CMTM4, ANXA1, PACSIN3, SERPINB9, EML1, PROS1, AADACL3, NTN1, DMTN, PCDHA3, MAP3K2
Column: 41597_2025_5024_MOESM1_ESM.xlsx-Table_S4-Unnamed_1

Genes (260): CCNG2, GSC2, ZNF619, FRMD6, HID1, RGS12, GPR143, TSC2, KLF10, LGALS12, SH3KBP1, KAZALD1, DENND5A, UQCC3, CCDC163, NEK7, PABIR2, B4GALT6, SPTLC2, STC2, PALM3, ADCY7, FBXO45, SELENOO, CYP2B6, SLC22A3, ZNF470, FAF1, TANC2, SUV39H1, RALGPS1, GALNT17, NRIP3, SSTR1, ZNF879, SPRY2, DPY19L1, OAF, ADCK1, SHROOM1, CDK6, TMCO4, FAM228B, CXorf58, PID1, PRMT2IP, VENTX, ALDH5A1, TMEM121B, TSHZ3, INPP5A, MAP7D2, TXNIP, PTCH1, CHD5, TESMIN, HNRNPUL2, P3H3, STX16, PEX26, NCOA1, TRPA1, SERTAD4, NFATC1, KCNK10, ZNF318, ANGPTL4, MMGT1, BMI1, FAM120A, FAM110A, C19orf84, AP3S2, DVL1, ZNF778, OR2D2, PRDM13, RAB36, FOXJ1, SIX4, PIP5K1C, CFAP69, KLHL36, TIGD1, IL15, CABLES1, KDM4C, LGI1, IFT122, STK35, VSTM2A, LAMC2, SPATA6, TOR4A, PACS1, PIK3AP1, VARS1, LDHC, PRADC1, PIDD1, CHST15, KAT2B, SKI, SLC40A1, SAP30, AGER, RASGEF1A, CYP11A1, FLI1, KLHL24, CUL3, MAPK9, GLIPR1, MYO1D, GTPBP2, SLC7A5, DDIT4, R3HDM4, OSCP1, PITX2, DDX60L, MED18, PTPRN, RASA3, ZNF610, CC2D1A, STAT5B, PPM1F, BSPRY, LARGE2, DDB2, PCK2, DUSP4, B4GALT2, ZSWIM6, ATG2A, VPS16, SIPA1L2, TAF5, GNAQ, ZFTA, YOD1, PPARGC1B, TCP11L2, GALC, ZBTB8A, CCNQ, B3GNT3, HLCS, SRGAP2, TYSND1, EML5, C3, SLC67A1, HES2, CNTN1, CCNA1, DENND11, TGFBRAP1, RIOX1, BMPR2, SIAE, VAV2, OR2AG2, MAP4K5, PCED1B, IFI16, GCH1, NTMT2, ISM2, IRS1, SPRED2, SLC60A2, ILRUN, CBR1, ULBP1, LBHD1, ARRB1, PMEL, TOB1, KITLG, KIF3B, TBC1D12, CREB3L2, ATP12A, MTARC2, BCL9L, TMC8, DUSP5, RNF187, ATAD2B, CCDC148, TPRN, CES4A, ECT2L, BCAR3, CPLX2, GLI1, TNS3, ARIH1, PLK1, THBD, SMTNL2, IRX6, DEXI, PURB, SNAP25, ZNF487, FAM168B, BMP7, LPAR6, ATRN, NHSL2, EFEMP2, PDGFA, BCORL1, ETS2, TENM1, CEP55, ARFGAP1, CASP10, PHACTR3, ZBTB5, DCAF5, IL18BP, PCDH10, LRRC45, RP2, AARS2, TRIB3, NPTX2, ABCA1, SIPA1, ADCK5, ARV1, SACK1D, PABPC1L, TNMD, TP73, TRIM8, CAPN10, CDIPT, ZNF700, DLC1, RIGI, CPQ, C17orf100, CCR7, MCAM, MIPOL1, CXCL16, CAV2, HEMK1, ZNF516, LTBP4, CAMK1D, EPOR, SPRYD3, EIF4E3, TMEM132A
Column: 41597_2025_5024_MOESM1_ESM.xlsx-Table_S4-Unnamed_2

Genes (176): SLC5A5, TUG1, HIVEP2, PKD1L2, TDRD12, CHKA, INPP4A, MYORG, LRATD2, HCFC2, SLC10A3, MAST3, ZNF34, NLRP12, HOMER1, PNMA2, WDR93, CLTB, LYPD5, TLE6, RCAN1, DPPA5, SORL1, MBD2, FGF16, RNF19B, GPR19, KLF3, TRIO, SLC25A28, NANOS1, HERC6, SIK2, LTB4R, ZNF432, SLC6A2, NEB, ZNF701, KCNK6, HCN3, FLVCR2, ZNF430, CYP2R1, CTDSP2, TMEM101, ABCG2, MID2, PARM1, AHNAK, CACNA2D2, MATCAP1, EFNB2, MTCL2, PIF1, ZNF75D, TAF1, B4GAT1, CDA, HDAC6, FLNC, PLEKHA7, SUGCT, C19orf47, STK11, OVOL1, CADPS, USP27X, LBH, ZNF783, FGGY, GABBR1, SLC25A16, KLK13, SOCS7, BFSP1, ZNF780A, ZNF493, IMPDH2, RIPOR1, SGK1, MLXIP, BAMBI, VWCE, RNF187, SLC2A14, PHLDA2, TGM2, AIRE, CDC42EP4, SETDB2, ZNF285, PPP2R3B, OSBPL7, MIXL1, OTX1, MRFAP1L2, EBF2, DAPK3, SLC6A12, SLC35D4, PLCB4, CCNY, USP13, TCEANC, NEFL, OTUD3, KLHL17, OTUD1, SAPCD2, CA9, ICAM1, PCDH19, GABPB2, IRX2, DUSP10, REC8, AKAP5, MCEMP1, FZD5, CPEB2, HIC2, DNM2, INPP5E, ZNF585A, IRF6, CYP1B1, ACVR1B, PDE1B, ZNF639, POTEC, MATK, TFCP2L1, CLCN5, CA2, KANTR, CASD1, MPP7, HCLS1, ARSA, TANC1, BMP4, LDLRAP1, LNPK, WDR7, KIF7, PTDSS2, ATP7A, CASK, CNTROB, SOX5, LEFTY1, CALCA, DPF3, SDK1, ZNF527, RTL10, UNC13D, LNX2, RAB11FIP2, BTLA, SIRT1, PRSS51, SLC38A3, UBE2C, AGPAT3, ENDOD1, KCNK2, TCF7, HINFP, MMP9, FOXO4, NAPB, PTGR3, ATP9A, INHBE, SESN2
Column: 41597_2025_5024_MOESM1_ESM.xlsx-Table_S4-Unnamed_3

Genes (269): VDR, VWF, SPARCL1, CNTNAP5, ETV3, S1PR3, SEC61A2, TRIM5, ARHGAP27, CST1, H3C10, ACP5, ITPRID1, H2AC6, AK9, ACAP1, ELAVL2, SLA, NPTX1, CHN2, SDC1, RAB6B, FAT3, WASF1, EPM2A, CHRDL1, CCN1, PRKG1, LPL, MTTP, LIFR, ATG7, COL5A2, DGKG, AMDHD1, PRPH2, PPFIA4, UNC93A, SLC12A8, PTGS1, TRIL, ADM, MVD, CDH2, MTNR1A, MIEF2, GYG2, PHYHIP, LIPG, PRRG3, L3MBTL4, LACC1, USPL1, FST, KLHL15, TTC29, EPDR1, CASP9, TLCD3A, LHFPL1, PM20D2, CAPN6, CHGB, KCNAB1, GPR63, ALCAM, P3H2, CFAP70, CPNE2, BCHE, SYNPO2, HSPB8, INSIG1, PIEZO2, NRG3, SYCP1, THBS2, SLC24A3, ISG20, RNF175, SERPINI1, IGSF9, SLC20A1, NEFM, ADGRG5, ACSS2, FRZB, SLC39A8, IMPDH1, HEYL, KLHDC8B, CRYL1, CHST9, UGT3A1, CCDC157, N4BP2L1, DGKK, KIF13B, COL17A1, VIPR2, CYBRD1, UNC79, SERPINE1, CHRNA1, SLFN5, TP53INP1, PLEKHB1, PCDHA2, TSPAN15, PFKFB3, SERF1B, FLRT3, ATOSA, F13A1, CDKL2, PTPRN2, CLDN19, ADAMTS8, ZNF672, PROKR2, TRIM16, CALCRL, GMPR, PDE2A, TIPARP, H2BC21, NXPE3, CHSY3, ANTXR2, KATNAL2, ITPRID2, RHOBTB1, LRATD1, SARDH, ANKLE1, SYNGR3, APOBEC3B, TNFRSF8, MFSD2A, ZNF773, PAPLN, GDA, PP2D1, NAALADL1, NIBAN1, PPP1R3C, RGS3, SEC24C, SLBP, SEL1L3, ASB13, PAPPA2, MACROH2A2, SLC7A10, UHRF1, STC1, SELENBP1, FIG4, PDP1, BTN3A2, GPM6A, GSDMD, MPP2, ERICH2, MST1R, NLRP1, SEMA3C, SLC12A1, ZNF112, C4orf33, STXBP1, TMEM117, ANXA10, C1orf116, C16orf89, SCN8A, KATNAL1, DNM3, TMC1, IFFO1, IGFBPL1, SESTD1, SPR, ZBTB8B, CD33, FAM111B, C11orf87, NRCAM, ACOXL, LCTL, RHBG, PARP3, PGBD4, RBBP9, SATB1, C1QTNF6, RHOBTB3, INSYN2A, FADS2, ITPR1, CORO2A, GABRP, APOB, ELN, ADCY5, VAT1L, NFKBIZ, DCDC2, SULF1, NDRG4, LRP12, NXPH2, ANO9, ZNF425, OR10A4, MFAP4, PTPRT, FBLIM1, KLHL14, COL12A1, ZEB2, ACTG2, SLC38A4, C1orf94, PNMA3, RHBDL3, PIPOX, ZNF415, NOX4, UBAP1L, ZNF740, ZNF251, PABIR1, MAGEE1, RIPOR2, SSTR2, HAPLN1, ADAMTS20, FBXO43, USP40, CCDC87, BRINP1, PALLD, PWWP3B, NR1I2, TLR5, PLA2G3, BCAS1, NIPAL2, COMT, SP110, CPNE9, NRXN3, DCBLD1, TNFRSF10B, GPR50, B3GALNT1, TMEM132B, ZDHHC22, P2RY2, GPD1, KCNE5, LRRN3, TCN2, CHRNB2, KLF12, ADPRH, CH25H, LY75
Column: 41597_2025_5024_MOESM1_ESM.xlsx-Table_S4-Unnamed_4

Genes (119): ITGA2, TIMP1, TAGLN, SLC2A12, BPNT1, ADAM23, DUSP22, PTGER2, TNFRSF10D, MMRN2, GNG4, KALRN, RIT2, TXNRD2, GPD2, CARNS1, FUT1, ADAMTS5, FZD2, KCTD7, H6PD, SLC45A1, NEIL1, ZFHX4, SLC9B2, MPZL3, CDHR1, LRRC27, PAH, FAM114A1, NELL2, CNRIP1, HES6, CDO1, TRDN, DENND1A, MAPK13, STEAP3, ATP1A2, LRRC8C, PTPN18, MYO3A, SNAI2, IDO1, PIP4P2, AOX1, EPS8L1, HMCN1, SLC2A10, PLPPR4, PAK3, FZD7, PLLP, PTPN5, SFRP1, TMEM45A, GRID2, DYRK1B, ADGRL3, MTMR11, ORM1, ZNF385B, ZSCAN29, MXD4, MAP1A, CYP27B1, TUBA1A, SOCS3, SIT1, GPC3, ZSCAN26, COL4A6, DUSP2, DCDC1, SGMS1, ADI1, HAPLN3, STARD4, LYPD6, NEDD9, RADX, C6orf141, TCP11L1, EPHB3, ZNF251, CPA6, LEAP2, ITM2A, STEAP1B, PSMB8, ATL1, GPR83, DDX25, CPNE8, PLAUR, TMPRSS5, MFGE8, LOXL1, CYYR1, PCGF5, VSNL1, ATAD2, DAB1, PIP4K2B, SLC17A9, ZNF606, IVNS1ABP, CD74, BRME1, PKP3, CXCL6, MAN2B2, LRRC17, SRSF8, TSPAN7, TMPRSS2, ALPK3, GPR161, SKAP2
Column: 41597_2025_5024_MOESM1_ESM.xlsx-Table_S4-Unnamed_5

Paper: PMC12015255
